Gene lists read by software from the paper's tables and supplementary files (Rummagene). Names were converted to human gene symbols, whatever the organism studied; row order is not kept.

Genes (831): LNPEP, VDAC1, TERT, MAST4, CLK4, DCANP1, FAM169A, MCCC2, SLU7, SQSTM1, GDNF, AMACR, RNF145, TICAM2, MYO10, PURA, NIPBL, MROH2B, CD14, PCDHA5, SERINC5, SLC25A2, NDFIP1, HSPA4, SLC9A3, PRR16, PCDHGA4, CENPH, AGGF1, GPRIN1, PAM, SCAMP1, GABRA6, ANKRD34B, LPCAT1, PRLR, NOP16, RETREG1, SNCAIP, CAST, HK3, GNPDA1, ALDH7A1, C6, SPINK5, C5orf15, DHX29, GABRA1, FAM170A, NHP2, IL5, SLC30A5, NLN, NIM1K, ARRDC3, OR2V2, DROSHA, CYSTM1, DAP, CCNB1, PCDHB1, CDKL3, LYSMD3, NIPAL4, TARS1, RASA1, SLC25A48, CETN3, HSD17B4, PDCD6, SRA1, LRRC70, SERF1B, PFN3, STARD4, FOXD1, SREK1, ZNF454, MEF2C, ST8SIA4, ADAM19, DOK3, SLC34A1, ANKHD1, FAM13B, GRM6, SMN1, DOCK2, SLC38A9, WWC1, SMIM15, LRRC14B, TRIM52, RNF44, HARS2, GEMIN5, RIOK2, ZBTB35, BRIX1, C5orf47, REEP5, GAPT, PPP2R2B, KCNIP1, WDR36, SH3TC2, TNPO1, DIAPH1, SEC24A, NR2F1, NDUFA2, PCDHB9, ZFR, SPOCK1, HSPB3, PTTG1, YTHDC2, PPP1R2B, SLC36A3, FBXL17, PELO, LVRN, C5orf58, GRXCR2, NUDT12, ZBED8, TSLP, PLK2, ACTBL2, IRX1, MBLAC2, HMHB1, SGTB, MTX3, TMEM232, UBE2B, SPINK1, CCNH, CPEB4, DNAJC18, CMYA5, CANX, TNIP1, PITX1, CCDC152, NEURL1B, PCDHA9, PFDN1, CDH9, PCDHB6, RAD50, POC5, IL9, TMEM174, ZFP2, FGF10, PLCXD3, RBM27, ANKHD1-EIF4EBP3, AGXT2, WDR41, CARTPT, LARP1, GPBP1, NMUR2, TCOF1, CCDC69, FTMT, TTC23L, PCDHGA6, APBB3, FSTL4, CDC20B, TIGD6, SHROOM1, ZNF300, IRGM, PRR7, NPM1, SLC1A3, CLINT1, HMMR, TENM2, ITK, ITGA1, HCN1, ERGIC1, SPINK6, PCDHB3, GPR150, TMCO6, G3BP1, PRDM9, SAP30L, NSG2, GCNT4, DAB2, RMND5B, EIF4E1B, FLT4, MSX2, HSPA9, ADAMTS2, ETF1, EGR1, HDAC3, LARS1, KIF2A, THOC3, FGF18, GFM2, PDLIM7, PHAX, DRD1, PCDHGA7, CLTB, UBTD2, HBEGF, CFAP90, XTBD1, CCDC125, GRPEL2, ZSWIM6, MGAT4B, CWC27, IL31RA, PCDHA7, POU4F3, IL6ST, AP3B1, PCSK1, SPINK14, PRKAA1, SREK1IP1, FCHSD1, PCDHGB3, KIF3A, MAPK9, LRRTM2, TIMD4, SFXN1, UTP15, SERF1A, TIFAB, SIL1, CAMK2A, CLPTM1L, CNOT8, PCDHA12, PWWP2A, ANKRD55, AP3S1, PCDHB11, DPYSL3, REEP2, NDST1, MAML1, MZB1, BTNL8, PCDHGB5, IRX2, VCAN, PCDHGA3, ZNF474, PCDHB13, DELE1, GFPT2, SELENOP, KIF4B, ECSCR, CDHR2, UBE2D2, DEPDC1B, PCDHB14, ISOC1, TMEM167A, RPS23, SPINK7, CAMK4, MATR3, OR2Y1, YIPF5, GRIA1, CSNK1G3, MAT2B, SKP2, PPIP5K2, PTGER4, TLX3, LCP2, PJA2, LMAN2, WNT8A, MTREX, THG1L, LIX1, AHRR, STC2, FOXI1, SH3RF2, MOCS2, TRAPPC13, GABRB2, SPDL1, RPS14, PCDHB4, MCIDAS, RBM22, PHYKPL, CXXC5, CDX1, UIMC1, SETD9, EDIL3, CDK7, PCDHB16, TBCA, ICE1, MAP3K1, PCDHA10, LSM11, RAPGEF6, CMBL, ANXA6, SLC6A18, THBS4, CD74, GALNT10, SHISAL2B, RANBP17, HAND1, LMBRD2, NDUFAF2, ANKH, EFNA5, ENC1, RNF130, HNRNPA0, DNAJC21, PROP1, CKMT2, PCDHB5, IL3, PCDHB7, ESM1, CDH10, CTNNA1, SLC4A9, ZNF879, PCDHAC2, PDZD2, BHMT2, ZNF366, BTNL3, FGF1, HEXB, PCDHB15, GARIN3, PCDHB12, BOD1, MRPL36, PCDHA3, HAVCR2, SOWAHA, TBC1D9B, NRG2, F12, CNOT6, ZDHHC11, UBE2QL1, PCDHA2, HIGD2A, NUDCD2, POU5F2, P4HA2, RAB24, MACROH2A1, CREBRF, TCF7, PPWD1, CENPK, MYOZ3, HAVCR1, SLCO6A1, PCDHGC5, SPRY4, PGGT1B, CTNND2, ZNF346, PLAC8L1, ADAMTS6, INSYN2B, TNFAIP8, FAM174A, BASP1, IL12B, TRIP13, MRPL22, SPARC, JMY, SLC12A2, ZCCHC9, SSBP2, SLC25A46, KCNN2, SLC6A3, IL13, ROPN1L, DMGDH, NSA2, CPLANE1, DMXL1, PCDHGB2, CCNO, TSSK1B, GOLPH3, MYOT, GFRA3, MIER3, FGFR4, GTF2H2, MAP1B, DCP2, RIMOC1, HTR1A, SPATA9, FER, DDX4, ABLIM3, OTULIN, MED7, TRIM36, ARHGAP26, TAS2R1, RASGRF2, DTWD2, SLC35A4, CCL28, PCDHB2, HARS1, PRELID2, PCDHA1, MTRR, ISL1, GRAMD2B, GPR151, COX7C, ATG10, NREP, RFESD, MEGF10, PCDHGA12, UQCRQ, S100Z, CRHBP, STK10, MACIR, HRH2, PCDHGA2, FYB1, FNIP1, OR4F16, SH3PXD2B, SYNPO, TTC33, LOX, UNC5A, KGD4, BTF3, SCGB3A2, DBN1, ITGA2, ERAP1, SLC27A6, OSMR, IRF1, NSUN2, RNF180, SPINK13, F2RL2, CXCL14, HMGCS1, PPP2CA, SLF1, SLC36A1, F2R, PAIP2, BDP1, ATP6V0E1, LECT2, ZNF354B, SRD5A1, PCDHGA5, GIN1, TRIM41, CEP120, GPX8, CDH12, ARL10, GM2A, SDHA, ELOVL7, CDH6, RPL26L1, C5orf52, IL7R, WDR55, CSF2, NNT, NAIP, EXOC3, LHFPL2, RANBP3L, RARS1, ANXA2R, POLK, PCDHA6, IRX4, NADK2, KCNMB1, FBXL7, SEMA5A, C5orf63, PCDH1, ADAMTS19, JADE2, ADAMTS16, EPB41L4A, PCDHGB6, TSPAN17, PCDHB10, ANKRD31, PTCD2, DND1, PCDHA13, GLRX, C5orf34, RGS14, PCDHGA9, CARD6, PCDHGB7, NKD2, EIF4EBP3, TMEM267, CTXN3, NEUROG1, NUP155, OTULINL, SPEF2, FCHO2, ADRA1B, XRCC4, SEMA6A, GLRA1, TRIM7, ZCCHC10, IPO11, KIF20A, GMCL2, AFF4, PCYOX1L, NME5, NKX2-5, ZBED3, BHMT, CYFIP2, FASTKD3, MRPS27, FABP6, ACOT12, PDE8B, RXFP3, RUFY1, APC, FAXDC2, DUSP1, SPINK9, C9, ATP10B, SNX2, FST, CAMLG, ZFP62, SKIC3, PCDHGA1, C1QTNF3, FAM151B, PCDHGC3, SLC23A1, RACK1, GZMK, ARSI, FAT2, GPX3, ARL15, DCTN4, CSF1R, DNAH5, RGMB, GABRP, IL4, PLEKHG4B, EMB, SIMC1, ARSB, OR4F29, CDH18, SMN2, KCTD16, RELL2, SLIT3, SLC6A7, MARVELD2, OCLN, LYRM7, PDLIM4, MRNIP, BRD9, C5orf22, GRK6, TPPP, PIK3R1, CEP72, PROB1, HOMER1, UGT3A1, SLC6A19, CHSY3, PCDHA8, WDR70, ARAP3, ERCC8, SMIM3, LIFR, FBN2, EGFLAM, TRPC7, DHFR, N4BP3, GABRG2, ERBIN, COMMD10, UBLCP1, F2RL1, CDO1, TENT4A, ZNF608, PSD2, RAB3C, PCDHGA11, IL17B, ARB2A, GZMA, TTC1, C5orf46, NR3C1, CHD1, CATSPER3, SCGB3A1, C1QTNF2, NDUFS4, HINT1, SLC45A2, OTP, JAKMIP2, PAIP1, STK32A, MCC, SUB1, SPZ1, ELL2, HTR4, PCDHGB4, FBLL1, BRD8, AFAP1L1, GTF2H2C_2, SRP19, CCDC112, TMEM161B, CPLX2, CCNI2, SLC26A2, SLCO4C1, ZNF354A, PCBD2, LTC4S, PRELID1, SMAD5, ACSL6, RICTOR, PANK3, FBXO38, TENT2, GDF9, ZNF354C, COL23A1, RPL37, FBXO4, EFCAB9, FAM81B, TXNDC15, ERAP2, PCDH12, HMGXB3, IK, TAF9, EBF1, DDX41, BNIP1, PCDHAC1, MCTP1, HAPLN1, SNCB, SRFBP1, OR4F3, CAPSL, HMGCR, KDM3B, MTMR12, MSH3, RAD1, GTF2H2C, PARP8, NDUFS6, FAM153A, ANKRD33B, IQGAP2, CSNK1A1, SOX30, TMED7-TICAM2, CD180, MED10, PCDHGA10, ARHGEF28, PCDHGC4, ATPSCKMT, KLHL3, SV2C, SGCD, TMED9, CBY3, SPATA24, DDX46, PCDHGA8, PKD2L2, FAM114A2, ARHGEF37, PLPP1, RASGEF1C, SAR1B, MFAP3, DIMT1, FEM1C, SNX24, ANKRA2, RAD17, HNRNPAB, NSD1, LEAP2, SLC22A5, PPARGC1B, PDGFRB, UGT3A2, ZNF622, PCDHGB1, BTNL9, C7, FAM193B, RGS7BP, TMED7, PRRC1, PRDM6, SPMIP10, FAF2, TAF7, NPR3, FNDC9, TCERG1, ATG12, ADCY2, PPIC, POLR3G, OXCT1, ADGRV1, SLC22A4, STING1, CDC23, ZFYVE16, B4GALT7, MGAT1, PCDHA4, ZMAT2, RNF14, MRPS30, SKP1, PDE6A, FAM53C, CERT1, RHOBTB3, MXD3, FBXW11, CCT5, RAI14, SNX18, TRIM23, SLC12A7, LMNB1, HNRNPH1, CDC42SE2, C5orf24, KIAA1191, TMEM171, SLC36A2, GHR, ADAMTS12, PDE4D, ATOX1, CCNG1, PCDHA11, KIAA0825, PCDHB8, MAN2A1, IGIP, ARSK, CDC25C, TGFBI, ADRB2, CCDC127, TRIO, CCNJL
Column: 13045_2022_1384_MOESM24_ESM.xlsx-Table_S2B-5q35_3

Genes (543): CKMT1B, RHOV, ITPKA, IL16, UBE2Q2, THSD4, TRIP4, NIPA2, SPATS1, SLC12A6, KIF23, PATL2, OCA2, TMEM87A, IVD, RFX7, SIN3A, JMJD7, RAB11A, TSPAN3, USP8, CHRNB4, ANXA2, VPS33B, GPR176, JMJD7-PLA2G4B, HEXA, SCG5, CIB2, SKOR1, C15orf40, CCDC32, PIGB, NEO1, MINDY2, PARP6, LTK, ARID3B, CYP1A2, NDN, GOLGA6L1, PRTG, WDR73, MYEF2, ZSCAN29, MTHFS, USP50, ATP8B4, VPS13C, SH2D7, IGDCC4, CTSH, LRRC28, UNC13C, OR4F6, CHRNA5, FEM1B, DENND4A, ARPP19, MYO1E, UBAP1L, CDAN1, CEP152, APH1B, TTLL13, PAK6, CPLX3, ANKRD63, SNX1, IDH2, ZWILCH, LRRK1, RAMAC, REC114, CRTC3, LEO1, MYZAP, PAQR5, MCTP2, TUBGCP5, ALDH1A2, GTF2A2, THBS1, SLC51B, TMEM62, EPB42, CILP, HERC2, GALK2, CORO2B, BNC1, RAB8B, TPM1, KLHL25, EMC7, CCDC33, MAP2K5, GATM, AQP9, HMG20A, FOXB1, SV2B, RAD51, ZNF592, OR4M2, ARHGAP11B, SYNM, TRPM7, RPLP1, FGF7, FSIP1, ARHGAP11A, ARNT2, MYO5A, ELL3, SMAD6, CRABP1, EIF2AK4, RCCD1, PLA2G4E, FES, GOLGA6C, SENP8, PCLAF, PKM, CTDSPL2, PHGR1, TTBK2, MTFMT, EDC3, MESP1, STRA6, RBPMS2, ZNF710, CALML4, BCL2A1, TCF12, MAPDA, PGBD4, ENTREP2, SAXO2, NGRN, TRIM69, CSNK1G1, RAB27A, PLCB2, MNS1, BLM, PEAK1, RCN2, FAM219B, AKAP13, SPPL2A, TMC3, SPRED1, IREB2, CCNDBP1, SLC12A1, CERS3, NSMCE3, HDDC3, GOLGA8F, RPL4, LPCAT4, DUOXA2, DNAAF4, LIPC, CCDC9B, RPAP1, AFG2B, GOLGA8G, FSD2, TBC1D21, MAP2K1, BCL2L10, NOP10, SECISBP2L, FAM227B, CELF6, UNC45A, MAPK6, MESD, KATNBL1, DUT, BLOC1S6, MINAR1, CHST14, GOLGA6L9, NOX5, HACD3, TLN2, TGM5, RLBP1, POTEB, CCPG1, SPINT1, ATOSA, CCNB2, IGDCC3, OIP5, CKMT1A, ANP32A, CFAP161, ISL2, HYKK, MAP1A, GOLGA6A, PLEKHO2, AP4E1, FURIN, FAH, STRC, CYFIP1, ANPEP, GLCE, ALDH1A3, SELENOS, ADAMTS7, DPP8, SNUPN, UBE3A, RPUSD2, THAP10, NIPA1, LOXL1, LYSMD4, SNAP23, ISLR, POLG, CLK3, MRPS11, LDHAL6B, DET1, C15orf61, TERB2, MESP2, ZNF770, ETFA, CLPX, TYRO3, MEF2A, GOLM2, PML, PTPN9, BTBD1, TRPM1, TARS3, TGM7, CHRM5, CLN6, RYR3, LRRC57, PLA2G4D, FAN1, INO80, SCG3, TMCO5A, CYP19A1, LINGO1, ALPK3, ULK3, TIPIN, PLA2G4F, RASL12, ZFAND6, STOML1, BBS4, MAGEL2, RPS27L, EID1, ZSCAN2, CHRNA3, AP3S2, KIF7, PCSK6, DTWD1, CSK, ST8SIA2, TTC23, B2M, DIS3L, HDGFL3, CDIN1, NDUFAF1, ARRDC4, SPTBN5, ADAMTS17, LMAN1L, GABRB3, FMN1, RPS17, ARPIN-AP3S2, C15orf62, STARD9, SPESP1, EXD1, ZNF774, MPI, RGMA, NRG4, OR4N4, GABPB1, SORD, NMB, KLF13, RTF1, PRMT2IP, HAPLN3, HIGD2B, KNSTRN, NPTN, PDIA3, FRMD5, CPEB1, LARP6, NPAP1, OTUD7A, SEC11A, TMEM202, PEX11A, COMMD4, ADAMTSL3, CEMIP, TIPE3, CA12, ONECUT1, GOLGA8B, GCHFR, GOLGA6B, SRP14, MTMR10, MYO9A, ST20-MTHFS, TUBGCP4, RASGRP1, SLC24A1, TICRR, ACAN, SLC24A5, SNAPC5, INTS14, SLCO3A1, PRC1, DNAJC17, MORF4L1, HCN4, DUOX1, AEN, DMXL2, UBL7, TEX9, FANCI, AAGAB, SLC27A2, AVEN, GCOM1, WHAMM, GANC, SPG21, ANKDD1A, BMF, CIMAP1C, TLNRD1, HERC1, NR2F2, EMC4, LCTL, SEMA6D, POLR2M, MRPL46, SNURF, PPIP5K1, FBN1, ADAM10, USP3, VPS39, RPP25, SEMA4B, SNRPN, TBC1D2B, GABRA5, RMDN3, MAN2C1, TM6SF1, AQR, C2CD4A, MEGF11, MFGE8, WDR76, ISG20, NTRK3, CD276, COPS2, LCMT2, FAM174B, PDE8A, HDC, TSLIG3B, HOMER2, FAM81A, PARP16, CAPN3, GOLGA6L10, SLC28A1, SEMA7A, SHF, RSL24D1, CATSPER2, NR2E3, ABHD2, ASB7, RORA, ABHD17C, MEIS2, DLL4, FBXL22, CSPG4, ZNF609, PPP1R14D, ATP10A, ANKRD34C, STARD5, GOLGA6D, ITGA11, IGF1R, C2CD4B, PLA2G4B, NUTM1, CHRNA7, CHD2, SNRPA1, OR4F15, AGBL1, CIB1, MKRN3, GNB5, PGPEP1L, TMEM266, ADPGK, SERINC4, INSYN1, TMED3, BUB1B, HYPK, CHAC1, TMOD3, GOLGA8A, GDPGP1, EHD4, CTXN2, LRRC49, IMP3, PSMA4, ZNF106, SLC28A2, TLE3, IDH3A, GOLGA6L6, TM2D3, PIAS1, SCAMP5, DPH6, SNX33, WDR93, KBTBD13, ZNF280D, NEIL1, SERF2, SH3GL3, SCAMP2, DNAJA4, LINS1, SPG11, GABRG3, GJD2, SKIC8, GREM1, SCAPER, GRAMD2A, OAZ2, MFAP1, MEX3B, PIF1, MAPKBP1, CIAO2A, ACTC1, SHC4, PDCD7, PSTPIP1, CGNL1, DUOX2, SNX22, CYP1A1, APBA2, SMAD3, DUOXA1, IQGAP1, IQCH, RNF111, LACTB, CYP11A1, EIF3J, COX5A, LYSMD2, SLC30A4, MGA, GLDN, PPIB, HAUS2, PYGO1, TMOD2, PLIN1, ZFYVE19, RASGRF1, AP3B2, FBXO22, MAN2A2, ARIH1, GCNT3, ISLR2, CHSY1, COXFA4L3, DAPK2, NUSAP1, UACA, SLTM, DISP2, KNL1, RHCG, UBR1, MYO5C, BNIP2, TJP1, BAHD1, PPCDC, TP53BP1, ICE2, NEDD4, SQOR, ACSBG1, VPS18, WDR72, CHRFAM7A
Column: 13045_2022_1384_MOESM24_ESM.xlsx-Table_S2B-15q25_3

Genes (355): RBM12, ARFRP1, RNF114, B4GALT5, SLC2A10, CD40, CASS4, EPB41L1, ACSS1, PMEPA1, OSBPL2, PTGIS, ZFP64, SERINC3, ADRM1, MYBL2, PLAGL2, SPATA2, SNTA1, SPINT4, CDH4, CPNE1, NECAB3, APCDD1L, WFDC9, BPIFB1, STMN3, COX4I2, CEP250, COMMD7, DLGAP4, RIPOR3, DHX35, TGIF2, NPEPL1, C20orf173, AAR2, KIF3B, WFDC8, ZSWIM1, SGK2, BLCAP, EIF6, LBP, EYA2, SRMS, PARD6B, ZNF217, EPPIN-WFDC6, PSMA7, TOX2, PEDS1, WFDC5, CST7, GNAS, MMP24, TP53RK, TRPC4AP, YWHAB, OPRL1, OCSTAMP, DIDO1, SPAG4, HCK, ARFGEF2, CSTF1, MCTS2, DEFB121, MYT1, CDH26, MTCL2, BIRC7, DNTTIP1, CSE1L, NANP, DOK5, ARHGAP40, ZNF831, ASIP, SPATA25, DEFB116, ZNFX1, E2F1, STX16, COL20A1, MC3R, ZGPAT, TCFL5, SACK1C, BHLHE23, ACOT8, KIAA1755, CCN5, PKIG, STAU1, NTSR1, GINS1, BCL2L1, PREX1, MATN4, TSHZ2, BPI, STK4, VAPB, DSN1, FAM209B, PEDS1-UBE2V1, TOMM34, TP53INP2, NPBWR2, SOX18, RGS19, PABPC1L, KCNS1, BMP7, DBNDD2, HNF4A, PHF20, BPIFB4, NELFCD, CDK5RAP1, ELMO2, ACSS2, HRH3, EIF2S2, RBL1, AURKA, C20orf144, FAM217B, SRSF6, ZHX3, CABLES2, SACK1D, NOL4L, ZNF335, CTSZ, SULF2, WFDC10A, SEMG2, GCNT7, SCAND1, ENTPD6, PFDN4, BPIFB6, SEMG1, CTCFL, PROCR, MTG2, ACTL10, LSM14B, L3MBTL1, TFAP2C, RPRD1B, LPIN3, SRC, RAB22A, SYCP2, LIME1, KCNB1, DNAJC5, TTPAL, WFDC12, TPX2, PLCG1, PPP1R16B, SPO11, NCOA6, GDAP1L1, ZNF337, PPP1R3D, SLC17A9, CHRNA4, BCAS4, SLC12A5, TCEA2, HM13, ASXL1, NCOA5, DNMT3B, CBLN4, LAMA5, MAPRE1, ERGIC3, FOXS1, CCM2L, ADIG, VSX1, JPH2, SAMHD1, BPIFB2, MYLK2, PDRG1, ZMYND8, MAFB, DEFB119, CIMIP1, CTNNBL1, MYL9, ACTR5, ATP5F1E, PLTP, DPM1, WFDC6, ZBTB46, NKAIN4, ZSWIM3, UQCC1, MYH7B, GTSF1L, PHACTR3, EEF1A2, PTPRT, RPS21, GSS, PCK1, EPPIN, TTI1, NCOA3, APMAP, UCKL1, PRELID3B, CEBPB, DEFB124, MOCS3, BPIFA1, MMP9, CBFA2T2, PI3, EDN3, UBE2C, RIMS4, RAE1, ZNF341, TNFRSF6B, NFATC2, SLPI, TAF4, CNBD2, HELZ2, MAP1LC3A, FNDC11, SLA2, C20orf204, GDF5, FAM209A, AHCY, SPINT3, RBPJL, RALGAPB, ITCH, NNAT, KCNK15, TP53TG5, DUSP15, TOP1, RAB5IF, PCIF1, DEFB123, RBM39, DEFB118, NDRG3, CYP24A1, UBE2V1, TPD52L2, SLC35H1, TUBB1, CHMP4B, SLC13A3, DEFB115, SDC4, GHRH, BPIFB3, ZNF512B, SNAI1, CTSA, ZNF334, GID8, SLCO4A1, EMILIN3, LKAAEAR1, ABHD12, SLC9A8, WFDC11, MRGBP, PCMTD2, PXMP4, PYGB, SLC32A1, ABHD16B, COL9A3, RALY, SAMD10, SUN5, OSER1, MANBAL, CDH22, SS18L1, RBBP8NL, MROH8, PIGU, WFDC2, ID1, REM1, RTEL1, DYNLRB1, OGFR, ADA, C20orf203, TGM2, POFUT1, MIMS2, ROMO1, RTF2, GATA5, TNNC2, KCNG1, BPIFA2, WFDC3, CHD6, TM9SF4, SNX21, NEURL2, BPIFA3, ATP9A, PTPN1, TTLL9, SYS1, PRPF6, TLDC2, SALL4, KCNQ2, PPDPF, R3HDML, VSTM2L, WFDC13, EDEM2, ZBP1, ADNP, DDX27, WFDC10B, PIGT, PTK6, NINL, SLC2A4RG, ARFGAP1, NFS1, BCAS1, XKR7, RBM38, GGT7, FITM2, RPN2, YTHDF1, GMEB2, IFT52
Column: 13045_2022_1384_MOESM24_ESM.xlsx-Table_S2B-20q13_12

Genes (847): POLR2J, RHBDD2, GPR141, WNT2, ABCB5, TMEM270, SLC37A3, ZNF735, CALCR, KMT2E, ELFN1, LRRC17, MUC12, TPST1, MBLAC1, GRM3, DPY19L1, EEPD1, SRRM3, ZC3HAV1L, UPK3B, HIP1, HOXA3, ZNF746, MAFK, LAMB4, INTS15, HOXA5, ZNF12, FAM221A, SDK1, ATP6V0A4, SND1, PRSS37, PTN, NPY, CCL24, HERPUD2, MALSU1, MRPS17, SUN3, GIMAP7, HIPK2, PNPLA8, CDK13, DAGLB, TSPAN33, MIOS, NUB1, LRRC72, CCM2, OR2A12, SLC26A5, STMP1, DLX5, ATP5MF-PTCD1, HOXA4, TAF6, RNF148, PLEKHA8, TMEM139, GPR22, PDIA4, SAMD9L, MYL7, NIPSNAP2, FAM180A, CROT, ING3, PEG10, SAMD9, ARMC10, SNX10, GLI3, ANKIB1, CFTR, MCM7, GNB2, THAP5, MMD2, POM121, METTL2B, CCL26, RADIL, KRIT1, HOXA11, OGDH, LRCH4, PSMA2, FKBP9, LSMEM1, MLXIPL, MNX1, HGF, MOGAT3, GRB10, SCIN, BLVRA, KMT2C, TRA2A, DGKB, ERV3-1, LANCL2, ITPRID1, PRKAR1B, SEMA3E, TSC22D4, GSDME, BMPER, SPDYE5, LRRC61, TRIL, CREB3L2, H2AZ2, CRCP, RSPH10B2, TMED4, SPDYE8, CHST12, HDAC9, CPA2, RSBN1L, IFRD1, NACAD, RNF133, IGFBP3, TRIM56, NUDT1, NRCAM, PDGFA, SDHAF3, MATCAP2, HSPB1, SMURF1, PIK3CG, ZC3HC1, IGF2BP3, SLC29A4, ABCB8, WEE2, ELAPOR2, COL28A1, VPS50, CHCHD3, DYNC2I1, INHBA, TEX47, KLHDC10, VPS37D, LRRN3, IMMP2L, ZMIZ2, GATAD1, SAP25, TBXAS1, SOFU1, GLCCI1, PPP1R35, ZAN, POP7, ATP6V1F, FAM133B, KRABD3, AGBL3, BRAF, RSPH10B, OPN1SW, ACHE, TBL2, SMARCD3, MYO1G, GCK, PPIA, DDC, NFE2L3, SRRT, CDHR3, VIPR2, CALU, OR2A5, AMPH, CPA4, RUNDC3B, EPHB6, RABGEF1, AIMP2, UBE3C, TMEM196, PPP1R17, TNPO3, RALA, SERPINE1, DNAAF5, PRKAR2B, SFRP4, BZW2, CLIP2, PUS7, CNOT4, CCDC126, GPNMB, CYP3A4, DLD, ABCB4, TMEM168, C7orf57, TMUB1, GBX1, C7orf33, NCF1, TMEM184A, NAT16, ATG9B, STEAP1B, CDCA7L, KPNA7, OR2AE1, CHRM2, FOXK1, OR2A1, CTAGE15, PTCD1, HOXA6, ZNF117, PPP1R3A, MDH2, FIS1, LRRD1, AOAH, TRAPPC14, POM121L12, DNAJC30, CALD1, LSM5, NPVF, GTF2IRD1, CARD11, ZKSCAN1, GSTK1, EIF2AK1, TMEM248, RAB19, ZNHIT1, CAMK2B, SP8, SRI, LUC7L2, SEMA3D, VPS41, MRPS33, UPK3BL1, KLRG2, RAPGEF5, GTF2IRD2B, LAMB1, DLX6, SSC4D, HOXA9, ZNF777, MINDY4, SP4, GIMAP5, CFAP69, ARHGEF35, NOS3, AQP1, CUL1, CYP51A1, SCRN1, PKD1L1, AEBP1, STARD3NL, TMEM243, CDC14C, PCOLCE, PSMC2, GTPBP10, RBM28, TFPI2, MEOX2, BRAT1, ACTL6B, OR2F1, URGCP-MRPS24, TAS2R41, MET, YWHAG, TRIM24, LRRC4, NUP42, CASTOR2, AMZ1, ZC3HAV1, GALNTL5, DNAJB9, TSPAN12, VKORC1L1, EIF3B, ARHGEF5, KCNH2, CAV2, SPDYE6, ASB4, TAS2R60, FGL2, TOMM7, GNGT1, ZNF3, TRPV5, MUC17, NDUFB2, OR2A2, NYAP1, EPHB4, FERD3L, AASS, DPP6, PON2, CD36, VWDE, BBS9, SKAP2, OR2A42, KDELR2, CNTNAP2, STEAP2, CLDN15, POLR2J3, POLR2J2, GIMAP2, HILPDA, BUD31, FZD1, PDAP1, GRM8, FLNC, GTF2IRD2, ADAP1, CPED1, GALNT11, REPIN1, STRIP2, OR9A4, CYTH3, NAA38, ADCK2, OR2A7, TRIM4, DENND2A, LRWD1, SLC12A9, NDUFA5, FZD9, CEP41, ATP5MF, PIP, TNRC18, CHN2, TBX20, PCLO, EIF4H, AP5Z1, VWC2, ZNF425, BHLHA15, THSD7A, ZSCAN21, ACTR3B, NRF1, COBL, SUGCT, TWIST1, CACNA2D1, ORC5, DOCK4, RAMP3, TMEM176B, CRYGN, CDK14, POR, DUS4L, STX1A, PAPOLB, MGAM, GPR146, RINT1, MAD1L1, NUP205, IQUB, DMTF1, RCC1L, TAC1, KLHL7, GARIN1A, TPK1, KBTBD2, CDK5, OSBPL3, IFT22, SLC13A1, MEPCE, ZCWPW1, SSMEM1, MTERF1, GPER1, NT5C3A, AUTS2, KEL, FAM131B, ZNF282, TYW1B, PHTF2, PON1, DENND11, NPC1L1, GAL3ST4, CPA1, MPLKIP, CLCN1, AKR1B10, TAS2R39, ZNF138, ARPC1A, ACTB, ASZ1, RASA4, PPP1R9A, INTS1, STRA8, DBNL, PILRB, MTPN, USP42, HNRNPA2B1, CAPZA2, ZPBP, OR6V1, ZKSCAN5, ADCY1, CTAGE4, PTPRN2, HOXA2, ZP3, EPHA1, CHPF2, MRPS24, ASIC3, ESYT2, LMTK2, AKR1D1, GPR85, POU6F2, GNAT3, PTPN12, DBF4, PRPS1L1, PDK4, FAM185A, NAPEPLD, RBM48, YAE1, ZYX, WIPF3, TECPR1, INMT, PRRT4, BCL7B, SPACDR, ZNF212, TAS2R16, ZNF394, ABCF2, TCAF2, CASP2, AKAP9, FSCN3, EXOC4, ARL4A, COG5, SEMA3A, SLC35B4, PRKRIP1, RNF216, MRM2, CTTNBP2, POMZP3, ZNF775, ZNF655, CYP3A7-CYP3A51P, PLXNA4, CCT6A, AKR1B1, TRIM74, TRRAP, SNX13, ZNF92, STAG3, NOM1, SSBP1, BPGM, IFT56, ICA1, CYP2W1, ITGB8, ZNF736, PRSS58, PHKG1, NCAPG2, COA1, ASB15, FAM20C, TFR2, TAS2R4, GPR37, GIMAP1-GIMAP5, TMEM130, SH2B2, CYCS, DDX56, POT1, PRSS2, AP1S1, BRI3, CCZ1, ZNF786, CLDN3, TMEM106B, ZNF398, RFC2, AGFG2, CNPY1, OCM, PSMG3, XRCC2, GET4, ABCA13, LHFPL3, DNAH11, TRIM50, PEX1, BCAP29, ADCYAP1R1, PRKAG2, TYW1, TMEM60, SGCE, PMPCB, COL26A1, ZNF713, CYP3A5, STK17A, FKBP14, FBXL18, ZNF479, ZDHHC4, SOSTDC1, INSIG1, CHCHD2, MACC1, RBM33, FIGNL1, OCM2, POLM, COPS6, NXPH1, KCND2, FAM3C, UPP1, IKZF1, CPA5, SPDYE2, KDM7A, PTPRZ1, DYNC1I1, TRIM73, PON3, SPDYE2B, TMEM213, MYL10, ASL, C1GALT1, EZH2, SLC26A4, RARRES2, TES, HEPACAM2, ZNRF2, LIMK1, GCC1, ACTR3C, TAS2R40, LOC728743, NME8, KCP, CLEC2L, CYREN, ETV1, PVRIG, METTL27, UBE2D4, EPO, LAT2, GALNT17, UBE2H, ZNF727, ZNF680, ANKMY2, GIMAP1, FASTKD4, MDFIC, TMEM140, ARPC1B, SAMTOR, AVL9, FEZF1, CADPS2, AGR3, TMEM229A, IQCE, CHLSN, TAS2R3, TARP, AZGP1, CCDC71L, UFSP1, RP9, WNT16, PURB, AHR, GJC3, SUMF2, ZNF862, GNA12, FBXO24, HECW1, ORAI2, SPMIP7, URGCP, ABCB1, COX19, STYXL1, NPSR1, MKRN1, WIPI2, CRHR2, AGK, ZNF783, MOSPD3, TMEM209, OR6B1, ASNS, GIGYF1, SHH, IGFBP1, RBAK-RBAKDN, NPTX2, HOXA13, SYPL1, LMOD2, PGAM2, MAGI2, ADAM22, ZBED8L, PAXIP1, PDE1C, TNS3, CDK6, GGCT, GARIN1B, GIMAP4, PLOD3, CLEC5A, EN2, VSTM2A, GIMAP8, WDR91, MRPL32, TMEM120A, C7orf25, TAX1BP1, CUX1, SLC25A13, COPG2, TAS2R38, LEP, CBLL1, POLR1F, GHRHR, SPDYE3, CPSF4, BAZ1B, SPAM1, AGMO, ST7, CCDC146, NUDCD3, GTF2I, ELMO1, ATP6V0E2, LMBR1, HIBADH, AKR1B15, HYCC1, STEAP1, SLC26A3, SLC4A2, FSCN1, KIAA1549, STEAP4, GIMAP6, CPVL, YKT6, RAC1, ANKRD7, CASD1, GUSB, DNAJC2, ZNF679, CCZ1B, NSUN5, ZNF804B, ZNF789, EGFR, DGKI, SPDYE1, SUN1, TSPAN13, RHEB, ZSCAN25, CRPPA, SEMA3C, KLF14, MICALL2, TRIP6, CAV1, TSGA13, AGR2, NAMPT, KCTD7, SPMIP4, UNCX, OR2A25, OR9A2, BET1, HOXA1, ASB10, GRID2IP, IMPDH1, COXFA4, RNF32, GNG11, GSAP, SBDS, PODXL, CREB5, PSPH, MKLN1, PARP12, ZNF277, EFCAB10, HTR5A, WASL, ZNF467, ARF5, EPDR1, LFNG, CYP3A43, NOD1, SMO, TRPV6, ZNF107, NEUROD6, TCAF1, HYAL4, AGAP3, HUS1, NOBOX, TMEM176A, JAZF1, STK31, HOXA7, BUD23, HOXA10, PILRA, CLDN12, POM121C, MEST, FBXL13, FASTK, SLC13A4, TFEC, ALKBH4, GNAI1, HBP1, PRR15, AP4M1, IRF5, GPC2, LRGUK, WDR86, MTURN, PAX4, COL1A2, FKBP6, PRSS1, DNAJB6, CBX3, CCDC136, ANLN, RELN, SRPK2, AHCYL2, EVX1, CLDN4, FOXP2, UBN2, CTAGE6, OR2F2, ELN, PHF14, SLC25A40, PMS2, SVOPL, ZNF716, OR2A14, SNX8, TTYH3, POLD2, DTX2, ZNF273, ZNF853, BAIAP2L1, CALN1, IL6, ZFAND2A, CYP3A7, VOPP1, LAMTOR4, RBAK, VGF, CNPY4, TAS2R5, SEC61G, RPA3, ATXN7L1, ZNF800, ABHD11
Column: 13045_2022_1384_MOESM24_ESM.xlsx-Table_S2B-7q36_1

Genes (10): CDKN2A, SMAD4, MUC17, TTN, KRAS, TP53, MUC4, MUC5B, OBSCN, MUC16
Column: 13045_2022_1384_MOESM24_ESM.xlsx-Table_S2C-Gene_Symbol; 13045_2022_1384_MOESM24_ESM.xlsx-Table_S2D-Gene_Symbol; 13045_2022_1384_MOESM24_ESM.xlsx-Table_S2E-Gene_Symbol; 13045_2022_1384_MOESM24_ESM.xlsx-Table_S2F-Gene_Symbol; 13045_2022_1384_MOESM24_ESM.xlsx-Table_S2G-Gene_Symbol; and 1 more

Genes (14): CDC23, ORC4, CREBBP, EP300, MCM6, MCM5, MCM3, MCM2, HDAC1, CBL, MCM4, ORC3, ORC5, ATM
Column: 13045_2022_1384_MOESM11_ESM.pdf-0-G1_S_phase_transition_Cell_cycle
Caption: samples, and identified three subgroups among the 217 PDAC tumors (Fig. 6A, Additional file **11**)  Additional file 11: Fig. S11. Multi-omics subtypes of PDAC patients, related to Fig. 6. A Consensus matrices of identified clusters (k = 2 to 4) of transcriptomic, proteomic, and phosphoproteomic subtypes. B The consensus CDF and delta area (change in CDF area) plots, as well as the silhouette plots, are shown. C Heatmaps showing the comparison between transcriptomic and phosphoproteomic subtypes (columns) with proteomic subtypes (rows). Each row sums to one, with different entries showing the proportion of tumors allocated to proteomic subtypes. D The boxplots of overrepresented proteins (One-way ANOVA) and the association of the proteins with prognosis (log-rank test) among three proteomic subtypes. E The Sankey plot revealing the association between our proteomic subtypes and Collisson subgroups. F Kaplan-Meier plot comparing the survival outcomes between Collisson QM-PDA samples assigned into two proteomic clusters (S-II and S-III). G Differential expression protein between S-II and S-III included in Collisson QM-PDA samples. H Bubble diagram revealing the enriched pathway of upregulated proteins in S-III included in Collisson QM-PDA samples. I Kaplan-Meier curves for overall survival of patients with tumor located on head (H-PDAC) and with tumor located on body-tail (BT-PDAC) in Fudan cohort (left) and CPTAC cohort (right) (log-rank test). J The heatmap indicating the GSVA scores of the pathway at proteomic level (upper) and proteins enriched in cell cycle and ERBB signaling pathway (lower) between H-PDAC and BT-PDAC in CPTAC cohort. **** p < 1.0E-4, *** p < 1.0E-3, ** p < 1.0E-2, * p < 0.05, ns > 0.05

Genes (5): KMT2A, ID1, SCN5A, COL6A6, FRY
Column: 13045_2022_1384_MOESM27_ESM.xlsx-Table_S5A-Metastasis_status
Caption: to fatty acid and glycine metabolism in the metastasis patients (Fig. 5A, Additional file **27**)  Additional file 27: Table S5. 8p11.22 Amplification Associated with PDAC Metastasis. Table S5A The matrix describing mutations in PDAC metastatic patients and non-metastatic patients. Table S5B Matrix of GSVA scores of pathways significantly altered in PDAC metastatic patients and non-metastatic patients, proteome level. Table S5C Matrix of xCell signatures significantly altered in PDAC metastatic patients and non-metastatic patients, transcriptome level. Table S5D Matrix describing the cis-effects of genes located on chromosome 8p11.22. Table S5E Matrix describing the expression of ADAM9-interacting proteins in PDAC metastatic patients and non-metastatic patients. Table S5F Relative abundance of WNT-signaling-related proteins and phosphosite. Table S5G MS matrix of protein groups and their relative intensities in Scrambled siRNA and ADAM9 KD groups. Table S5H List of interacting proteins of ADAM9 identified by immunoprecipitation assay. Table S5I WGCNA analysis showing module-trait relationships in PDAC patients with five different metastasis sites. Table S5J Protein expression in metastatic site-specific modules

Genes (8): SNX9, ADAM9, COL17A1, ID1, APP, ITGAV, CDCP1, CDH1
Column: 13045_2022_1384_MOESM27_ESM.xlsx-Table_S5E-Metastasis_status

Genes (8): NHERF1, DAB2IP, HDAC1, PSEN1, PSME3, SRC, G3BP1, SULF1
Column: 13045_2022_1384_MOESM27_ESM.xlsx-Table_S5F-ID

Genes (39): HAUS3, ARRB2, FECH, PSMD7, ADAM9, PSMD4, PSMD13, THAP12, DCTN4, DAB2IP, TPRKB, G3BP1, GSTP1, UBA5, PSMD12, TMOD3, ANXA1, NMD3, DHX32, PSMC5, MIA3, CENPH, ADARB1, CAPN1, CDK12, KDM2A, H2AX, PSMD2, LAMC1, CHD8, CDCP1, SREK1, VIRMA, RHOA, SRC, CBFB, PCDHGC3, PEX19, NFKB1
Column: 13045_2022_1384_MOESM27_ESM.xlsx-Table_S5H-Symbol

Paper: PMC9701038 (part 3 of 6)
